Paper: PMC12636229
Gene lists read by software from the paper's tables and supplementary files (Rummagene). Names were converted to human gene symbols, whatever the organism studied; row order is not kept.

Column: 13059_2025_3847_MOESM2_ESM.xlsx-Table_S5-Unnamed_1
Genes (92): PLEKHA5 KIF5C RNF130 SEMA4A ANKRD40 COL25A1 CDK18 ZNF710 PCCB UNC5C ARHGEF40 NWD1 RGS4 SLC6A9 SLC6A12 IFT27 EZR CMTM3 ADAMTS2 VAV3 AHNAK IGFBP5 DGKG RHOQ GEM PLXDC2 ARRDC2 MAP4K4 ITGB5 POGK ZHX3 GJA1 TNS3 SPCS1 ITPKB SCG3 SPON2 MAP7 HMBOX1 INTS13 NSMCE1 SLC25A18 AK4 COLGALT2 PHGDH CHN2 SAMD4A NRN1 KCNF1 PIEZO2 CHID1 DOCK1 ATP6V0E2 SASH1 MTMR10 SEPTIN4 ELK1 GAP43 GFAP PAFAH1B3 SCGN CSRP1 SPR MCM7 ALDH1A1 KIF5A FBXO2 VAT1 KIF5B LMO3 MACF1 SLCO3A1 KCNJ10 FAM107A HSPA2 COL21A1 RYBP FBL PPP2R5B HIPK2 PHYHD1 TRAPPC2L UST ANLN SLC38A2 WSCD1 PRMT8 CARHSP1 QDPR SDHAF1 FHIP1B GNG12

Column: 13059_2025_3847_MOESM2_ESM.xlsx-Table_S7-Unnamed_1
Genes (63): SLC6A12 IFT27 CARHSP1 SPON2 VAV3 LMO3 COLGALT2 RHOQ KIF5C CHID1 CSRP1 CMTM3 AK4 WSCD1 FAM107A KCNJ10 KIF5B SLC6A9 GAP43 KIF5A MTMR10 ANKRD40 POGK SCGN RGS4 GFAP COL25A1 NSMCE1 SCG3 DGKG ANLN PCCB COL21A1 FHIP1B ELK1 ADAMTS2 SLC25A18 SASH1 UST SAMD4A ALDH1A1 PAFAH1B3 HSPA2 SEMA4A UNC5C IGFBP5 RYBP ARRDC2 CDK18 GEM SDHAF1 KCNF1 DOCK1 RNF130 PLXDC2 TNS3 SPR VAT1 SLC38A2 PRMT8 NRN1 PHGDH FBXO2
